Paper: PMC9117939
Gene lists read by software from the paper's tables and supplementary files (Rummagene). Names were converted to human gene symbols, whatever the organism studied; row order is not kept.

Column: mmc4.xlsx-Table_S3-Table_S3_The_list_of_MSC-CM-regulated_putative_kinases_which_was_enriched_by_Kinase_Enrichment_Analysis_KEA2
Caption: Supplemental Table S3
Genes (10): CDK2 CSNK1A1 PRKACB GSK3B MAPK1 MAPK3 MAPK9 MAPK14 RPS6KA3 MAPK8
